Source: Rummagene, which extracts columns of genes from supplementary tables. Genes are given as human symbols even where the study used another organism, and not in the table's order.

Genes (574): SLC30A8, CLINT1, MAPK9, GRB10, SOX5, BANP, MAP2K5, MKLN1, SUGCT, DHRSX, SOX6, TGIF1, NAV3, KLHL14, PBX3, TRPS1, BTRC, OPCML, HLCS, FAM13B, EDAR, TCF20, FGFRL1, TSHZ3, TRIM71, BOC, RANBP17, TNFRSF19, TFAP2B, BBS9, DPP10, RAB38, XYLB, DOCK9, SLIT3, TOX3, AFG1L, MMS22L, PRDM1, CUX1, PLPP3, SEMA3A, ZNF804B, TSHZ1, ARHGEF7, ADGRL2, RSRC1, MSRA, PARD3B, DCP1A, SPOPL, HOXA3, ANKRD44, CYFIP1, DPYD, TNRC6B, PTPRT, HHIP, AFF3, GATA4, TCOF1, LHFPL3, NKX2-8, LRRC31, ZMIZ1, ISM1, ERG, ZEB2, TMEM245, MRTFA, MEIS2, XPNPEP3, LSAMP, ALS2, RBM19, MDFIC, DLG2, HS3ST5, ACACA, INO80, PBX1, WWC2, MOXD1, ISM2, RBFOX2, CADM2, SESN3, DRC11, TRAF3, ADAMTSL3, RALYL, CDH11, TSNAX, CDH4, ELFN2, ZIC4, CREB5, DUSP10, MIPOL1, FBXW4, CLYBL, TM2D1, PPP1R8, USH2A, AGAP1, FOXP1, CCDC73, CPED1, MPPED2, CCDC178, SEMA5B, SCAF8, USP47, NPPC, DOCK4, SRBD1, RHOA, PCMTD1, HDAC9, CTBP1, CELF2, ACTN2, PSMD14, UIMC1, BCL11B, WNK1, KCTD15, KLHL29, PCBD2, KCTD1, KIF26B, LRP1B, TMEFF2, CADPS, FANCL, SAMSN1, EPHA6, ZCCHC2, FOXL1, ABCC4, TEAD1, TP53BP2, PRDM11, ZPLD1, FBXW7, PRDM4, LDLRAD4, SYT14, EPHA3, SYN3, NHSL1, U2AF1, INSC, SIRT1, GALNT9, ACVR2B, SPI1, CLDN22, NR2F2, SYT16, PDGFC, CDH6, PLXNA1, PHIP, GALNT7, ITSN1, CACNG2, SLC25A12, SASH1, AFAP1, RTKN2, AKT3, MYT1L, ALKAL2, SHANK2, SLC4A10, KIRREL3, DGKB, YAP1, TANK, VSX2, SPTLC2, AFG2A, ALCAM, SPATA6, PEX14, MAP3K7, TSHZ2, ZNF407, RUNX1T1, MAN1A1, PKNOX1, PKHD1, MRPS18A, HNMT, FARP1, ZFHX4, HMGCLL1, DAB1, PHACTR1, BCL2, ERC1, TAF3, CDK15, TENM2, MARCHF5, LMO3, CHD7, HSPBAP1, FAF1, ZFHX3, CCND1, LPP, RBM33, RELN, QTMAN, NHS, AXIN2, VPS13B, ARHGAP10, HS6ST3, MGMT, SUPT3H, NRP1, LRRIQ1, TTC29, TRABD2B, CD99L2, ETV1, PTCHD1, CUX2, IDE, NCOA2, POU6F2, ZFPM2, BMF, ZBTB20, NELL1, EIF3H, KIAA1217, ROBO1, ZIC3, BCOR, ULK4, PAK5, LUM, PARD3, SAMD7, RFX7, STX18, EML5, BNC1, GABBR2, INPP5A, GLIS1, PIBF1, RAD51B, NOL4, CRIM1, ALPK1, PAX3, CAMKMT, NHEJ1, DLGAP2, UVRAG, RBM24, KDM5A, ERI3, ERBB4, GAB3, TJAP1, CEP112, DACH2, ANKRD28, EFCAB7, XPO4, ASCC3, LINGO1, TMEM132B, CACNA2D3, NRXN3, DPH6, REV3L, MEGF11, SATB2, NLGN1, PPARGC1A, PARVA, LDAH, LBX1, VWC2L, ZNF536, RSPO2, ZSWIM5, FHOD3, NCAM2, ADARB2, PPP1R3A, POLA1, PCF11, BMP2, GRIN2B, TOX, EFEMP1, HABP2, PTCH2, FMN1, KDM7A, ROBO2, NOX3, ST18, DOCK7, GMDS, MACROD2, STAU2, INTS9, TBC1D5, CNTNAP2, MECOM, NCKAP5, FAM204A, AGBL4, EFNB2, HIPK3, GSE1, LCORL, LUC7L2, SLC25A13, PIWIL1, LRPPRC, GLI2, RBM38, CECR2, HIVEP2, PCCA, NFIA, GPC6, CNTNAP5, CYP7B1, RNGTT, KCNK9, AUTS2, WDPCP, MAML2, FAT3, DMAP1, GPATCH2, FIGN, SLC16A10, SPATA17, PGPEP1L, HIBADH, EBF3, ENOX1, PAX6, MACROH2A1, KCNQ1, REV1, SLC35F1, SKAP2, BRSK2, ANAPC10, LIN52, NRIP1, OLFM4, BACH2, ZBTB38, LMO1, ARHGAP15, SLIT1, COG5, EYA4, PTN, GRM8, EIF3B, MNAT1, PEPD, PCBP2, CHRDL1, GBF1, OBI1, TMEM108, RALGAPA2, DCLK1, P3H3, NR3C1, PCDH17, MYH9, ADGRL4, MAF, ARRDC4, CXXC5, ELOVL6, CHST9, KCNMA1, TCERG1, OLA1, SLC20A2, PATJ, ZNF516, CDK6, QKI, EYA1, RAPGEF6, NPAS3, GNAS, YPEL5, AFF2, GLS, DISP1, ERC2, RUNX1, NTRK3, NTM, RARB, NKAIN2, DSCAM, MAP4K4, FILIP1L, BCAS1, GTF2F2, RFX4, FGF18, GRHL2, MRPS9, GAP43, RBFOX1, FTO, SOX10, RAB12, RALGAPA1, FHIP1A, AEBP2, CDH20, SSBP3, UNC5A, BEND7, IKZF2, TRHDE, CACNA2D2, SLC10A7, FHIT, FAM120B, JAZF1, TCF7L2, RASA3, KYNU, CNOT6, TENM1, NR4A3, PCDH9, RBKS, SMPDL3A, NKD1, PTPRR, SH3RF3, HAT1, DCX, PTPRN2, MYO3B, IQSEC3, DYNC1I2, PCDH11X, RORA, DCDC1, PTPRG, DNAH11, EEF1A2, MYT1, AKT1, NFATC1, THSD7A, VPS41, WNT5B, SLC25A21, ZNF423, SLC18A2, ZNF521, RNF220, PPP4R3A, GRM3, SDK1, DBX1, HS6ST1, YAF2, ASPG, RGS17, KDM4B, SULF1, CDKAL1, MAMLD1, CACNA1C, ARHGAP21, SVIL, KLHL32, SKIDA1, HMGA2, SPTLC3, MBNL2, MICAL2, ALK, EBF1, ACSF3, CREB3L1, CAP2, KMT2C, ATXN1, MDGA1, AKAP6, ESRRG, BEGAIN, FBRSL1, DACH1, WWOX, NR3C2, GPC2, MEIS1, VTI1A, STARD13, GRID2, PTPRF, CHCHD3, TSNARE1, GLI3, ARID1B, AGMO, PCDH20, SATB1, PMS1, MAP3K7CL, PROX1, DPP6, FOXP2, SMAD1, UCHL3, GPR39, GRM4, NBEA, WNT3A, ALKAL1, CNR1, ISX, POU2F1, CMC1, UBE3C, CDYL2, OSR2, PTPRQ, COL25A1, STK3, SH3PXD2A, MSI1, KMT2E, FRMPD4, HOXD3, CADPS2, DMD, RPS6KC1, EXOC2, LRBA, RREB1, FBXW11, PAX2, CAMK1D, ARID5B, DCT, ROS1, INVS, RBMS3, DIAPH3, ASB18, BIN3, B4GALT6, DIP2C
Column: 41467_2025_64134_MOESM3_ESM.xlsx-Supp_Data_8-Unnamed_6

Genes (25): AFF1, GATA2, GATA3, ERG, POU5F1, REST, BATF, FOXA2, SOX2, CBX8, NANOG, NR2F2, SIX5, HNF4A, RARA, EP300, MYC, JUN, ESR2, NCOA3, FOXP2, NFYB, CBX2, AR, TCF7L2
Column: 41467_2025_64134_MOESM3_ESM.xlsx-Supp_Data_21-Unnamed_17

Paper: PMC12521581
